Source: Rummagene, which extracts columns of genes from supplementary tables. Genes are given as human symbols even where the study used another organism, and not in the table's order.

Genes (76): CWC22, DHX9, SFPQ, SRSF2, SMNDC1, SRRM2, S100A1, SATB1, CLK3, MBNL1, FUBP1, TAF15, LIN28A, SNRPD1, TRAP1, STIP1, SNRPE, MCM3AP, RBM14, SF3A3, HNRNPH1, SNRPG, SYNCRIP, SNRNP27, HNRNPA3, HYPK, MAGOH, THOC2, WBP4, CELF1, DNAJB1, TCEA2, HNRNPA0, AGO2, SYMPK, SF3B5, HSPB8, RCC1, UBL5, ARGLU1, HNRNPK, PPIL4, NUP153, CWC15, HSPA2, SLC2A13, HNRNPDL, SOWAHC, RBM25, LSM8, CHTOP, HNRNPAB, PPID, HSPH1, SNRPD2, NPM1, HNRNPH2, RBM8A, PRPF3, HSPA12A, RBMX, RBM39, PPIL1, ILF3, CWC27, POLR2H, USP25, RPS19BP1, ALYREF, HNRNPA2B1, NUDT21, XPO5, CTNNBL1, LSM10, TXNL4B, PRPF4
Column: jhd-11-jhd220538-s002.xlsx-Cluster_3-Unnamed_91
Caption: the functional consequence of the interaction. This Htt protein interaction data is compiled in **Supplementary Table 1**  Supplementary Table 1  Click here for additional data file

Genes (74): CWC27, MAGOH, CELF1, PCBP1, RBM8A, HNRNPH1, HSPB8, MBNL1, XPO5, TARDBP, RALY, SMNDC1, SATB1, RAN, PPIL4, ARGLU1, WBP4, SRPK2, CCNL1, AGO2, UBL5, METTL3, NUP153, RBM25, HNRNPDL, CHTOP, SRSF2, DNAJC8, THOC2, ILF3, SNRNP27, SSB, HNRNPA1, BAG3, SYMPK, TAF15, SLC2A13, RCC1, DNAJB1, SNRPD2, NONO, TSLIG3A, CWC15, SRSF1, GTF2F2, LSM10, USP25, S100A1, RBM17, PRKRA, HNRNPH2, RBM39, CWC22, LIN28A, HSPA1B, PPIH, SRRM2, TCEA2, HSPH1, LSM8, STRBP, PRPF3, HNRNPK, PPID, PRNP, NUDT21, IPO4, POLR2A, RPS19BP1, EWSR1, GEMIN7, SNRPE, POLR2H, MCM3AP
Column: jhd-11-jhd220538-s002.xlsx-Cluster_3-Unnamed_92
Caption: the functional consequence of the interaction. This Htt protein interaction data is compiled in **Supplementary Table 1**  Supplementary Table 1  Click here for additional data file

Genes (73): TARDBP, SF3B5, HNRNPAB, PRKRA, ILF3, CSE1L, PPIL4, TAF15, HSPA2, RBM14, POLR2H, METTL3, EWSR1, DNAJC1, CHTOP, IPO4, CTNNBL1, DNAJB1, WBP4, MBNL1, NUP153, ARGLU1, PRPF40A, SATB1, SF3B4, HSPB8, SNRPD1, XPO5, MCM3AP, MAGOH, THOC2, SNRPD2, HNRNPK, HSPA1A, RBM17, RBMX, SYNCRIP, LIN28A, PSPC1, RBM39, SART1, NAA15, HNRNPA0, DHX9, SNRPF, GTF2F2, LSM8, TPP2, PCBP1, HNRNPA3, RBM25, SYMPK, PRNP, HSPA12A, CCNL1, PPIH, CWC15, HSPA1B, BAG3, SRRM2, TXNL4A, SMNDC1, TRAP1, RAN, CWC27, STIP1, USP25, SNRPE, CWC22, FUBP1, HSPH1, HNRNPDL, SRSF2
Column: jhd-11-jhd220538-s002.xlsx-Cluster_3-Unnamed_93
Caption: the functional consequence of the interaction. This Htt protein interaction data is compiled in **Supplementary Table 1**  Supplementary Table 1  Click here for additional data file

Genes (72): NPM1, HNRNPK, ILF3, SRSF2, SRSF1, POLR2H, TARDBP, TSLIG3A, HNRNPAB, HNRNPA3, HSPH1, HSPA1L, USP25, SATB1, ALYREF, CTNNBL1, SRPK2, NAA15, DNAJC8, BAG3, HSPA1A, RAN, GTF2F2, NUP153, PSPC1, MBNL1, HYPK, RBM8A, SF3B4, DNAJB1, HNRNPA1, SUMO2, DHX9, RALY, ARGLU1, STAU1, SYMPK, SART1, HSPA2, WBP4, HNRNPH2, ILF2, SRRM2, NUP205, HSPA12A, MCM3AP, HNRNPDL, HNRNPA0, SOWAHC, HNRNPH1, CWC27, LIN28A, PPIL4, RBM17, SF3B5, TPP2, SF3A3, MAGOH, GEMIN7, PPID, CWC22, TCEA2, THOC2, HNRNPA2B1, POLR2A, CELF1, CHTOP, METTL3, PCBP1, EWSR1, SNRPD2, PRPF4
Column: jhd-11-jhd220538-s002.xlsx-Cluster_3-Unnamed_94
Caption: the functional consequence of the interaction. This Htt protein interaction data is compiled in **Supplementary Table 1**  Supplementary Table 1  Click here for additional data file

Genes (76): PPIL4, STIP1, SRSF1, SRSF2, CCNL1, CHTOP, HNRNPAB, STRBP, USP25, HNRNPA0, CLK3, RBM8A, SOWAHC, RAN, SUMO3, CTNNBL1, GTF2F2, SMNDC1, NAA15, CWC22, PSPC1, SNRPG, ILF2, SRPK2, HSPB8, LSM8, NPM1, HNRNPA2B1, ARGLU1, FUBP1, HNRNPA3, SF3A3, SNRPD2, NUDT21, MCM3AP, LUC7L2, SNRPE, CWC27, PRPF4, TARDBP, NUP205, TRAP1, UBL5, SNRNP27, HSPA2, THOC2, POLR2A, RCC1, DHX9, PPIL1, SF3B5, TCEA2, BAG3, HNRNPDL, RBM39, HNRNPH2, SYNCRIP, HSPH1, AGO2, DNAJB1, PCBP1, RBM14, SYMPK, MAGOH, RALY, TPP2, PPID, SUMO2, RPS19BP1, HNRNPK, LSM10, HNRNPH1, ALYREF, RBM17, METTL3, HSPA1L
Column: jhd-11-jhd220538-s002.xlsx-Cluster_3-Unnamed_95
Caption: the functional consequence of the interaction. This Htt protein interaction data is compiled in **Supplementary Table 1**  Supplementary Table 1  Click here for additional data file

Genes (73): MCM3AP, HSPA12A, RBM17, HNRNPA3, SRPK2, HNRNPA2B1, UBL5, SRSF2, SRSF1, XPO5, PCBP1, HNRNPDL, SATB1, RALY, PSPC1, PRNP, FUBP1, RAN, CSE1L, POLR2H, MAGOH, AGO2, HYPK, PPIH, TARDBP, RBM39, SART1, LSM10, DHX9, SNRPE, RCC1, HNRNPA1, TXNL4B, ILF3, POLR2A, SNRPD2, ARGLU1, TPP2, DNAJC8, NONO, TAF15, RPS19BP1, CHTOP, S100A1, LIN28A, SUMO2, CWC22, METTL3, SYMPK, CCNL1, STRBP, TRAP1, CWC27, PPIL1, HNRNPH2, SNRPD1, USP25, SYNCRIP, ALYREF, NAA15, WBP4, SF3B5, NPM1, DNAJC1, SNRPG, CTNNBL1, HSPA1B, LSM8, RBM14, PRPF40A, HNRNPK, HNRNPAB, NUDT21
Column: jhd-11-jhd220538-s002.xlsx-Cluster_3-Unnamed_96
Caption: the functional consequence of the interaction. This Htt protein interaction data is compiled in **Supplementary Table 1**  Supplementary Table 1  Click here for additional data file

Genes (68): S100A1, RALY, ARGLU1, GEMIN7, DHX9, SYMPK, NAA15, RBMX, CWC27, PPIL4, CWC22, SNRPD1, MCM3AP, HYPK, DNAJC8, HNRNPA3, SART1, HNRNPA0, RPS19BP1, SRSF2, HSPA1A, SATB1, KPNA4, SNRNP27, PPID, HNRNPA2B1, HSPH1, NUDT21, ILF3, SRSF1, LSM8, RAN, CHTOP, STRBP, SRRM2, METTL3, HSPA12A, NUP153, LUC7L2, TRAP1, EWSR1, DNAJB1, SF3B5, SNRPE, SYNCRIP, CCNL1, HNRNPA1, HNRNPK, AGO2, CSE1L, POLR2A, HSPA1B, PRPF4, PSPC1, LSM10, MAGOH, DNAJC1, SSB, CWC15, HNRNPAB, PRPF40A, PRKRA, POLR2H, SRPK2, NUP205, GTF2F2, HSPA2, RBM17
Column: jhd-11-jhd220538-s002.xlsx-Cluster_3-Unnamed_97
Caption: the functional consequence of the interaction. This Htt protein interaction data is compiled in **Supplementary Table 1**  Supplementary Table 1  Click here for additional data file

Genes (70): HNRNPA3, RBM39, SRRM2, SNRPF, DNAJC1, SYNCRIP, RAN, GTF2F2, HNRNPH2, CHTOP, SNRPE, XPO5, STAU1, MCM3AP, HNRNPAB, DHX9, SRPK2, TPP2, ILF3, PPIH, TARDBP, POLR2A, HNRNPA1, RBM14, POLR2H, STIP1, NONO, TRAP1, RPS19BP1, RALY, PRNP, HNRNPA2B1, SF3A3, IPO4, USP25, CSE1L, DNAJC8, EWSR1, SRSF1, SNRPD1, LSM10, ARGLU1, CELF1, PPIL4, SRSF2, PPIL1, MAGOH, PPID, HSPA12A, HNRNPH1, SATB1, CLK3, CCNL1, STRBP, NUDT21, DNAJB2, HNRNPK, HNRNPA0, PRPF4, HSPA2, RBM17, CWC22, SLC2A13, HSPA1A, AGO2, NAA15, THOC2, HSPA1B, SF3B4, KPNA2
Column: jhd-11-jhd220538-s002.xlsx-Cluster_3-Unnamed_98
Caption: the functional consequence of the interaction. This Htt protein interaction data is compiled in **Supplementary Table 1**  Supplementary Table 1  Click here for additional data file

Genes (69): PSPC1, BAG3, KPNA2, NAA15, HSPA2, SYNCRIP, SRPK2, HNRNPA1, LSM10, HNRNPH1, HSPA12A, TRAP1, HNRNPK, SNRNP27, TXNL4B, SRSF1, EWSR1, SNRPD1, ARGLU1, SF3A3, LIN28A, SRRM2, CSE1L, FUBP1, METTL3, PCBP1, ILF2, DNAJC1, STAU1, SNRPE, POLR2H, RBMX, PPIH, NUP153, SATB1, NPM1, PPIL4, CCNL1, PRPF4, POLR2A, SRSF2, DNAJC8, PPID, CHTOP, RBM39, HNRNPA0, RBM17, ALYREF, HNRNPH2, LSM8, SNRPD2, CWC15, PPIL1, CWC22, SOWAHC, MAGOH, GTF2F2, HSPA1L, HSPA1B, IPO4, S100A1, SSB, RBM8A, HSPA1A, DHX9, NUDT21, AGO2, RBM14, STRBP
Column: jhd-11-jhd220538-s002.xlsx-Cluster_3-Unnamed_99
Caption: the functional consequence of the interaction. This Htt protein interaction data is compiled in **Supplementary Table 1**  Supplementary Table 1  Click here for additional data file

Genes (67): HSPA2, DNAJC8, SYMPK, HNRNPAB, LSM8, ARGLU1, HNRNPA0, CSE1L, PRPF40A, POLR2H, UBL5, SATB1, SRRM2, XPO5, PRPF4, SRSF1, HSPB8, THOC2, DNAJB1, HYPK, POLR2A, TAF15, CELF1, HSPA1A, HNRNPK, CWC22, DNAJC1, SNRPF, STRBP, SSB, SUMO2, CHTOP, TXNL4A, SNRPG, HNRNPA2B1, RPS19BP1, ILF3, SNRNP27, SYNCRIP, HNRNPH1, HNRNPA1, HSPA12A, RBM39, ALYREF, PPIL1, SF3B5, SART1, TPP2, PCBP1, METTL3, HNRNPH2, DHX9, RBM14, STIP1, SLC2A13, STAU1, TCEA2, SNRPE, GTF2F2, LIN28A, SRSF2, MAGOH, NAA15, SNRPD1, FUBP1, SF3A3, RBM8A
Column: jhd-11-jhd220538-s002.xlsx-Cluster_3-Unnamed_100
Caption: the functional consequence of the interaction. This Htt protein interaction data is compiled in **Supplementary Table 1**  Supplementary Table 1  Click here for additional data file

Genes (65): PRPF4, RCC1, RBM8A, CWC22, ALYREF, AGO2, PCBP1, GTF2F2, KPNA2, HNRNPA1, DHX9, RPS19BP1, METTL3, HNRNPA0, STIP1, SF3B5, SF3A3, TXNL4B, EWSR1, XPO5, HSPA12A, PPID, PPIL4, FUBP1, SRRM2, MBNL1, NUP153, NUDT21, HNRNPH1, TPP2, HYPK, SNRPF, RAN, SYNCRIP, SRSF1, SSB, SNRNP27, STRBP, CWC15, IPO7, SUMO2, LIN28A, IPO9, PPIL1, STAU1, ILF3, GEMIN7, CCNL1, NAA15, HSPA2, MAGOH, SOWAHC, BAG3, HNRNPK, RALY, HNRNPH2, HSPA1A, HNRNPA3, LSM8, IPO4, DNAJC1, LUC7L2, SART1, SNRPD2, TAF15
Column: jhd-11-jhd220538-s002.xlsx-Cluster_3-Unnamed_101
Caption: the functional consequence of the interaction. This Htt protein interaction data is compiled in **Supplementary Table 1**  Supplementary Table 1  Click here for additional data file

Genes (62): SNRNP27, SF3B5, NONO, PRKRA, CCNL1, RBM8A, PPIL4, HNRNPA3, RBM17, FUBP1, STRBP, ILF3, HNRNPAB, HSPA1A, RCC1, HNRNPH1, LSM8, EWSR1, NUP153, RBM14, MBNL1, ALYREF, SNRPF, TRAP1, PCBP1, GTF2F2, CTNNBL1, UBL5, TAF15, NUDT21, XPO5, PPIH, TXNL4B, HNRNPK, DNAJB1, POLR2H, SUMO2, CSE1L, CWC22, METTL3, NAA15, HNRNPDL, DHX9, GEMIN7, THOC2, IPO4, SNRPD1, HSPA12A, HNRNPH2, DNAJC1, RBM39, TCEA2, HSPA1B, SYNCRIP, SYMPK, CLK3, PPIL1, SRSF1, SATB1, SF3B4, PRPF4, RPS19BP1
Column: jhd-11-jhd220538-s002.xlsx-Cluster_3-Unnamed_102
Caption: the functional consequence of the interaction. This Htt protein interaction data is compiled in **Supplementary Table 1**  Supplementary Table 1  Click here for additional data file

Genes (64): PRPF4, RAN, RBM39, PPID, PPIH, RPS19BP1, POLR2A, IPO9, HSPA1A, DNAJC1, NPM1, METTL3, EWSR1, STRBP, SSB, SF3B5, RCC1, NAA15, NUDT21, STAU1, CWC27, PRPF40A, NUP153, HNRNPH1, SRPK2, PCBP1, HSPA1B, HNRNPK, CWC22, HNRNPDL, LIN28A, SOWAHC, TXNL4A, SUMO3, PRNP, RALY, HNRNPAB, SF3B4, HSPA12A, LSM8, ILF2, SRRM2, HSPA1L, THOC2, SART1, ILF3, CCNL1, DHX9, PRKRA, GTF2F2, TXNL4B, RBM17, SNRPD1, PPIL1, XPO5, DNAJB2, POLR2H, SRSF1, CWC15, RBM8A, DNAJC8, XPO7, HNRNPA3, SNRPD2
Column: jhd-11-jhd220538-s002.xlsx-Cluster_3-Unnamed_103
Caption: the functional consequence of the interaction. This Htt protein interaction data is compiled in **Supplementary Table 1**  Supplementary Table 1  Click here for additional data file

Genes (61): SOWAHC, SF3B4, HNRNPH1, TXNL4A, GTF2F2, PPIL1, PCBP1, STRBP, NAA15, SART1, RPS19BP1, ILF2, SNRPF, SYNCRIP, SSB, TCEA2, ARGLU1, HNRNPA0, HSPA12A, SUMO2, SNRNP27, SLC2A13, CHTOP, PRPF4, SATB1, DNAJB2, METTL3, NUP153, SF3B5, SNRPG, CWC27, PPID, HNRNPA3, MCM3AP, HSPA2, SRSF1, THOC2, GEMIN7, TRAP1, IPO4, EWSR1, POLR2A, SNRPD1, UBL5, DNAJC1, LIN28A, SNRPD2, DNAJB1, NUDT21, NPM1, CCNL1, SYMPK, ILF3, HSPA1A, PPIL4, POLR2H, SNRPE, CTNNBL1, SRRM2, STIP1, HYPK
Column: jhd-11-jhd220538-s002.xlsx-Cluster_3-Unnamed_104
Caption: the functional consequence of the interaction. This Htt protein interaction data is compiled in **Supplementary Table 1**  Supplementary Table 1  Click here for additional data file

Genes (62): HSPA1L, ALYREF, GEMIN7, BAG3, SUMO2, PPIH, SNRPD2, UBL5, RBM39, HSPA1B, TCEA2, SF3A3, PPID, HNRNPA1, HNRNPA3, SATB1, ILF2, NUDT21, DNAJB1, PRPF40A, POLR2H, XPO5, SNRPE, SSB, THOC2, TXNL4B, STIP1, USP25, TPP2, PPIL4, HNRNPA0, GTF2F2, SRRM2, PPIL1, SNRPG, RAN, HSPA12A, SYMPK, SART1, RBM17, CHTOP, PCBP1, HNRNPH2, PRPF4, IPO4, RBM14, HNRNPH1, RALY, NONO, CLK3, SRSF1, POLR2A, NAA15, SNRPD1, DNAJC1, SF3B4, LUC7L2, SRSF2, RBM8A, DNAJC8, HNRNPK, SNRPF
Column: jhd-11-jhd220538-s002.xlsx-Cluster_3-Unnamed_105
Caption: the functional consequence of the interaction. This Htt protein interaction data is compiled in **Supplementary Table 1**  Supplementary Table 1  Click here for additional data file

Genes (63): PPIL1, STIP1, DHX9, CLK3, SATB1, LSM8, LIN28A, POLR2A, HNRNPK, SNRPG, SRPK2, RBM8A, SUMO3, NUP205, ARGLU1, LSM10, RCC1, PRPF4, TAF15, NONO, SNRPD1, PPID, LUC7L2, HNRNPA3, HNRNPA0, RBM14, SRRM2, SYMPK, SF3B5, RBM39, PRKRA, CTNNBL1, PRNP, TXNL4A, MAGOH, HSPB8, METTL3, SNRPD2, HSPA1L, IPO9, HYPK, CWC15, SART1, ILF2, RAN, TCEA2, HSPA1A, HSPA2, RALY, NUDT21, PCBP1, SOWAHC, EWSR1, NUP153, SF3B4, TRAP1, SSB, TXNL4B, SNRPF, SRSF2, IPO4, HNRNPAB, HNRNPH1
Column: jhd-11-jhd220538-s002.xlsx-Cluster_3-Unnamed_106
Caption: the functional consequence of the interaction. This Htt protein interaction data is compiled in **Supplementary Table 1**  Supplementary Table 1  Click here for additional data file

Genes (64): KPNA4, SYMPK, ILF3, NONO, SRSF1, DNAJB1, RBM8A, HYPK, PPID, HSPA1L, HNRNPA0, SOWAHC, SF3B5, SYNCRIP, CHTOP, FUBP1, PRKRA, TXNL4A, THOC2, HNRNPH1, NUDT21, GEMIN7, RBM17, PPIH, CLK3, STIP1, BAG3, POLR2A, PCBP1, HNRNPH2, SNRPD1, DNAJC8, MBNL1, SNRPG, MAGOH, PRNP, SRRM2, SSB, HSPA1B, SNRPF, RBMX, TXNL4B, SF3B4, TRAP1, TPP2, LUC7L2, HNRNPA3, NPM1, PPIL1, TAF15, RBM14, HSPA12A, HNRNPK, LSM10, UBL5, LIN28A, SF3A3, METTL3, RALY, TCEA2, SNRPE, RPS19BP1, CTNNBL1, PRPF40A
Column: jhd-11-jhd220538-s002.xlsx-Cluster_3-Unnamed_107
Caption: the functional consequence of the interaction. This Htt protein interaction data is compiled in **Supplementary Table 1**  Supplementary Table 1  Click here for additional data file

Genes (62): ALYREF, SNRPE, CWC15, GTF2F2, STIP1, GEMIN7, ARGLU1, HSPA2, UBL5, NPM1, SRRM2, PPIH, SF3B5, TXNL4A, RBM14, RBMX, STRBP, SART1, TRAP1, HNRNPA1, PRKRA, HNRNPA0, LSM8, RALY, NUDT21, CLK3, POLR2A, TXNL4B, CWC22, RAN, RBM8A, CELF1, KPNA2, PCBP1, SF3B4, TCEA2, DNAJC1, SRSF2, PPID, DNAJC8, SSB, IPO9, HNRNPA3, RBM17, DNAJB1, XPO7, HSPB8, HSPA12A, HYPK, SNRPD2, HNRNPDL, FUBP1, NONO, ILF2, SRPK2, HSPA1A, SNRPF, TAF15, SUMO2, HNRNPH1, HNRNPAB, LUC7L2
Column: jhd-11-jhd220538-s002.xlsx-Cluster_3-Unnamed_108
Caption: the functional consequence of the interaction. This Htt protein interaction data is compiled in **Supplementary Table 1**  Supplementary Table 1  Click here for additional data file

Genes (61): UBL5, PRPF40A, NPM1, EWSR1, RBMX, HNRNPH1, ILF3, HSPA1B, NONO, CTNNBL1, LSM10, PCBP1, SYMPK, NAA15, PPIH, PPIL4, GEMIN7, RCC1, KPNA2, PRPF4, TXNL4A, SYNCRIP, SF3B4, CWC15, RAN, HNRNPH2, CELF1, TRAP1, RBM14, HSPA2, METTL3, RBM8A, HYPK, IPO7, DHX9, TPP2, STIP1, DNAJC8, IPO4, SF3A3, PPID, HNRNPDL, RPS19BP1, SF3B5, SNRPD1, ARGLU1, HNRNPA0, CWC22, TXNL4B, SATB1, MCM3AP, HNRNPA3, SART1, ILF2, BAG3, MAGOH, TCEA2, HSPA1A, CLK3, SNRPG, NUDT21
Column: jhd-11-jhd220538-s002.xlsx-Cluster_3-Unnamed_109
Caption: the functional consequence of the interaction. This Htt protein interaction data is compiled in **Supplementary Table 1**  Supplementary Table 1  Click here for additional data file

Genes (60): PCBP1, PRKRA, RBM39, PRNP, IPO7, HNRNPA3, PPID, SART1, GEMIN7, SSB, FUBP1, LSM8, SF3B4, PPIH, SRPK2, MBNL1, PRPF40A, HNRNPAB, DNAJC8, NPM1, HNRNPH2, HSPA1A, SNRPD1, CCNL1, KPNA4, SNRPG, CTNNBL1, TPP2, LUC7L2, SATB1, SRSF1, GTF2F2, HNRNPK, CELF1, POLR2A, TCEA2, RCC1, CWC15, SRRM2, HYPK, EWSR1, HSPA1L, HNRNPA1, HSPB8, SLC2A13, RBM8A, RBMX, SF3B5, CHTOP, RBM14, CLK3, XPO7, TXNL4A, HSPA2, ALYREF, SNRPE, CWC27, ILF2, RALY, RBM17
Column: jhd-11-jhd220538-s002.xlsx-Cluster_3-Unnamed_110
Caption: the functional consequence of the interaction. This Htt protein interaction data is compiled in **Supplementary Table 1**  Supplementary Table 1  Click here for additional data file

Genes (59): SART1, LUC7L2, TRAP1, DHX9, NONO, RPS19BP1, RBM17, SRRM2, RBM14, ILF3, CLK3, SYNCRIP, HNRNPA3, PRPF40A, HSPA1B, STRBP, SUMO3, TAF15, PPIL4, HSPA1L, CWC15, ILF2, HSPA2, POLR2A, UBL5, BAG3, SRPK2, PPID, PPIH, SNRPG, TCEA2, MBNL1, IPO4, ARGLU1, RBM8A, SNRPF, ALYREF, SF3B5, STIP1, CWC27, EWSR1, NUP205, GTF2F2, SATB1, CELF1, LSM8, NPM1, CWC22, KPNA2, HNRNPA0, LIN28A, POLR2H, PRPF4, SRSF2, GEMIN7, PRKRA, SF3B4, PRNP, HNRNPH2
Column: jhd-11-jhd220538-s002.xlsx-Cluster_3-Unnamed_111
Caption: the functional consequence of the interaction. This Htt protein interaction data is compiled in **Supplementary Table 1**  Supplementary Table 1  Click here for additional data file

Genes (52): HNRNPH1, STIP1, HYPK, TCEA2, MCM3AP, ARGLU1, DNAJC8, DNAJB2, EWSR1, RBMX, METTL3, POLR2A, HSPA1A, PPIL1, PRKRA, SYNCRIP, MAGOH, HNRNPDL, SUMO3, LSM8, CCNL1, SNRPG, KPNA2, CLK3, HNRNPH2, HNRNPK, CWC15, NPM1, XPO7, HSPB8, HNRNPAB, NONO, LUC7L2, SUMO2, TPP2, HNRNPA1, PPID, SATB1, RBM39, HNRNPA3, SF3B4, GTF2F2, DNAJB1, ILF2, UBL5, ILF3, IPO7, SRSF1, PRNP, NUP205, PPIH, SART1
Column: jhd-11-jhd220538-s002.xlsx-Cluster_3-Unnamed_112
Caption: the functional consequence of the interaction. This Htt protein interaction data is compiled in **Supplementary Table 1**  Supplementary Table 1  Click here for additional data file

Genes (61): PPIH, IPO7, SRSF1, NONO, PRPF4, LSM10, HSPB8, PPIL4, PRNP, HNRNPH1, LUC7L2, SNRPG, PRKRA, SART1, RBM14, PPID, MBNL1, SATB1, NAA15, CWC27, HNRNPA1, HNRNPDL, CHTOP, TPP2, HSPA2, HNRNPAB, TCEA2, RBMX, HNRNPA0, MCM3AP, NUDT21, RAN, SLC2A13, POLR2A, LSM8, SOWAHC, FUBP1, SRPK2, RBM8A, IPO4, LIN28A, SSB, CWC15, RBM39, CLK3, PRPF40A, ALYREF, NPM1, BAG3, GTF2F2, SNRPE, SF3A3, EWSR1, DHX9, HSPA1A, ILF2, RCC1, METTL3, PCBP1, XPO7, ILF3
Column: jhd-11-jhd220538-s002.xlsx-Cluster_3-Unnamed_113
Caption: the functional consequence of the interaction. This Htt protein interaction data is compiled in **Supplementary Table 1**  Supplementary Table 1  Click here for additional data file

Genes (59): BAG3, SNRPE, SNRPF, MBNL1, PPIH, SUMO3, LIN28A, PCBP1, CHTOP, DNAJB2, TAF15, CWC22, SATB1, RBM8A, CLK3, UBL5, ILF3, IPO4, HNRNPK, GTF2F2, HSPA12A, HSPA1B, DNAJC1, PPIL4, NPM1, SNRPG, PPIL1, PRPF40A, SRPK2, CTNNBL1, SLC2A13, HNRNPH2, SF3B5, RBMX, DNAJB1, LUC7L2, HNRNPA0, EWSR1, CWC15, RBM39, CWC27, TCEA2, SYNCRIP, HNRNPAB, SNRPD1, RCC1, SART1, RBM14, S100A1, PRKRA, SRSF2, LSM10, DHX9, ALYREF, POLR2A, XPO7, HNRNPDL, NONO, NUP205
Column: jhd-11-jhd220538-s002.xlsx-Cluster_3-Unnamed_114
Caption: the functional consequence of the interaction. This Htt protein interaction data is compiled in **Supplementary Table 1**  Supplementary Table 1  Click here for additional data file

Genes (58): PRKRA, CLK3, IPO9, TXNL4B, RBMX, HSPA1A, USP25, BAG3, HNRNPA3, SYNCRIP, ALYREF, PPID, GTF2F2, RAN, MBNL1, PPIH, CWC27, SNRPE, NUDT21, HSPB8, CHTOP, MCM3AP, SUMO2, CCNL1, LUC7L2, STRBP, NONO, HNRNPA1, PRPF40A, POLR2A, LSM8, LIN28A, KPNA2, DNAJB2, SRSF2, XPO7, HSPA1B, RBM17, SRSF1, HNRNPA0, SRRM2, LSM10, HNRNPDL, NPM1, EWSR1, DNAJB1, SATB1, SSB, MAGOH, RBM8A, PPIL4, PRPF4, RPS19BP1, SART1, HNRNPAB, RCC1, RBM39, CELF1
Column: jhd-11-jhd220538-s002.xlsx-Cluster_3-Unnamed_115
Caption: the functional consequence of the interaction. This Htt protein interaction data is compiled in **Supplementary Table 1**  Supplementary Table 1  Click here for additional data file

Genes (54): POLR2A, HSPA1A, SF3A3, DHX9, RCC1, MAGOH, ALYREF, METTL3, NONO, PPID, POLR2H, SNRPD1, FUBP1, HNRNPDL, HSPA1B, SNRPE, RBMX, RBM39, CWC27, TXNL4A, STIP1, ARGLU1, SART1, SRSF1, SRSF2, SATB1, CWC15, HNRNPAB, PRPF40A, GTF2F2, SUMO2, RBM14, CHTOP, ILF3, HNRNPA1, EWSR1, LIN28A, PPIL1, CTNNBL1, SUMO3, TCEA2, MCM3AP, MBNL1, CELF1, CLK3, HYPK, RAN, PPIL4, NUP205, DNAJB1, SNRPF, NPM1, PRKRA, DNAJC1
Column: jhd-11-jhd220538-s002.xlsx-Cluster_3-Unnamed_116
Caption: the functional consequence of the interaction. This Htt protein interaction data is compiled in **Supplementary Table 1**  Supplementary Table 1  Click here for additional data file

Genes (55): RBMX, PRPF4, CCNL1, HSPA1A, GEMIN7, PRKRA, RAN, BAG3, CLK3, HNRNPH1, PRNP, DHX9, MCM3AP, PRPF40A, SATB1, CWC15, SLC2A13, SRSF2, RBM17, ALYREF, TCEA2, KPNA2, SRRM2, HNRNPA0, RPS19BP1, RBM8A, DNAJB2, CTNNBL1, HNRNPAB, FUBP1, DNAJB1, S100A1, RBM39, DNAJC1, LIN28A, SF3A3, IPO7, USP25, XPO7, SUMO3, HNRNPDL, LSM10, MAGOH, HSPA1L, NPM1, POLR2A, HSPA12A, HSPA1B, IPO4, CELF1, HNRNPK, TPP2, GTF2F2, TXNL4B, SSB
Column: jhd-11-jhd220538-s002.xlsx-Cluster_3-Unnamed_117
Caption: the functional consequence of the interaction. This Htt protein interaction data is compiled in **Supplementary Table 1**  Supplementary Table 1  Click here for additional data file

Genes (52): MAGOH, PRKRA, CWC27, NPM1, SNRPF, TXNL4A, METTL3, RAN, HSPA1A, POLR2A, MBNL1, SF3B4, GTF2F2, RBM14, EWSR1, HNRNPAB, HSPA1B, ALYREF, DNAJB1, HSPB8, CWC22, PCBP1, PRPF4, CELF1, CTNNBL1, STIP1, ARGLU1, SATB1, PPIL1, PRNP, NUDT21, CHTOP, PPIL4, SUMO3, RCC1, KPNA2, DNAJB2, PRPF40A, CWC15, POLR2H, TAF15, PPIH, BAG3, RPS19BP1, MCM3AP, SNRPE, RBM17, IPO7, SRSF1, SRPK2, HYPK, LIN28A
Column: jhd-11-jhd220538-s002.xlsx-Cluster_3-Unnamed_118
Caption: the functional consequence of the interaction. This Htt protein interaction data is compiled in **Supplementary Table 1**  Supplementary Table 1  Click here for additional data file

Genes (54): RBM8A, RAN, RBM17, ILF2, POLR2A, SUMO3, CTNNBL1, SRSF2, SRSF1, UBL5, CCNL1, NPM1, MCM3AP, HSPA1B, LSM10, SOWAHC, GTF2F2, HNRNPH1, MBNL1, CWC27, PPIL1, HSPA1L, HSPA12A, NUP205, SYNCRIP, FUBP1, SF3B5, SART1, ARGLU1, RBM39, BAG3, NAA15, POLR2H, CWC15, TXNL4B, TPP2, KPNA2, ALYREF, SATB1, PRPF40A, HYPK, IPO7, SNRPD1, PRKRA, RPS19BP1, DNAJC1, HNRNPDL, KPNA4, DNAJB1, SSB, RBM14, HSPA1A, GEMIN7, PPIH
Column: jhd-11-jhd220538-s002.xlsx-Cluster_3-Unnamed_119
Caption: the functional consequence of the interaction. This Htt protein interaction data is compiled in **Supplementary Table 1**  Supplementary Table 1  Click here for additional data file

Genes (52): USP25, IPO7, GTF2F2, RAN, HNRNPK, MAGOH, HNRNPDL, RPS19BP1, SNRPE, SRPK2, RBM8A, RBM14, IPO4, HNRNPAB, DNAJC1, NUDT21, PRPF40A, CTNNBL1, SNRPF, SATB1, HNRNPA1, NPM1, TXNL4A, SUMO2, PRPF4, RBM17, SART1, MBNL1, LIN28A, SRRM2, HNRNPA3, HSPA1B, NAA15, SRSF2, BAG3, PCBP1, CWC22, LSM10, SUMO3, POLR2H, SF3B4, ARGLU1, ALYREF, TPP2, HSPA1A, HNRNPA0, SNRPG, SSB, CWC27, UBL5, MCM3AP, EWSR1
Column: jhd-11-jhd220538-s002.xlsx-Cluster_3-Unnamed_120
Caption: the functional consequence of the interaction. This Htt protein interaction data is compiled in **Supplementary Table 1**  Supplementary Table 1  Click here for additional data file

Genes (50): TXNL4B, SYNCRIP, HNRNPAB, PPIL1, ALYREF, IPO4, GEMIN7, SUMO3, CWC27, EWSR1, HSPA1B, MBNL1, PRPF4, NAA15, TCEA2, RCC1, RBM17, SNRPE, ILF2, CTNNBL1, POLR2A, HNRNPDL, FUBP1, RBM8A, DHX9, SRPK2, RPS19BP1, SF3B5, SF3A3, LUC7L2, MAGOH, METTL3, GTF2F2, S100A1, CHTOP, NUP205, HNRNPK, SNRPF, PRPF40A, TPP2, SNRPD1, STIP1, RBM14, IPO7, CCNL1, KPNA2, ARGLU1, HSPA1A, DNAJB1, HNRNPA0
Column: jhd-11-jhd220538-s002.xlsx-Cluster_3-Unnamed_121
Caption: the functional consequence of the interaction. This Htt protein interaction data is compiled in **Supplementary Table 1**  Supplementary Table 1  Click here for additional data file

Genes (51): HNRNPDL, FUBP1, TPP2, TAF15, CWC22, SUMO2, SUMO3, ARGLU1, HSPA1L, EWSR1, SATB1, PPIL1, HSPA1B, PRKRA, IPO9, HNRNPA1, S100A1, DNAJB2, ALYREF, SRRM2, HNRNPAB, SOWAHC, PRPF40A, HNRNPA3, RBM8A, POLR2H, HNRNPK, CHTOP, RBM17, SSB, RCC1, RPS19BP1, SART1, TXNL4B, TXNL4A, NONO, CWC27, SF3B4, RAN, SNRPG, SYNCRIP, STRBP, HYPK, LSM10, SRSF2, HSPA12A, MCM3AP, SRPK2, HSPA1A, RBM14, GTF2F2
Column: jhd-11-jhd220538-s002.xlsx-Cluster_3-Unnamed_122
Caption: the functional consequence of the interaction. This Htt protein interaction data is compiled in **Supplementary Table 1**  Supplementary Table 1  Click here for additional data file

Genes (48): PRKRA, MAGOH, RBM8A, CWC22, IPO7, CCNL1, POLR2A, PPID, HNRNPA1, SOWAHC, TPP2, LUC7L2, EWSR1, TXNL4A, UBL5, METTL3, DHX9, CHTOP, HNRNPAB, SUMO2, RBM14, NAA15, ILF2, HSPA1A, GTF2F2, GEMIN7, CWC27, ARGLU1, SNRPF, S100A1, SF3A3, SYNCRIP, PRPF40A, RBMX, HSPA1B, TAF15, MCM3AP, SRPK2, STIP1, SNRPE, NUDT21, SSB, CTNNBL1, SUMO3, RPS19BP1, HNRNPA0, SRSF1, SRSF2
Column: jhd-11-jhd220538-s002.xlsx-Cluster_3-Unnamed_123
Caption: the functional consequence of the interaction. This Htt protein interaction data is compiled in **Supplementary Table 1**  Supplementary Table 1  Click here for additional data file

Genes (47): MAGOH, SUMO3, CCNL1, DNAJB2, UBL5, POLR2A, GEMIN7, SATB1, LSM10, DNAJC1, NONO, HSPA1L, CHTOP, RBM17, SRSF2, TCEA2, HNRNPA1, SYNCRIP, HYPK, SNRPF, SNRPG, SRPK2, SOWAHC, HNRNPH1, DHX9, IPO7, POLR2H, GTF2F2, SNRPD1, SF3A3, HSPA1A, NUP205, HNRNPK, RBM14, HNRNPAB, NAA15, TXNL4B, SF3B4, HSPA1B, NUDT21, TPP2, FUBP1, RPS19BP1, PRPF40A, RBM8A, CELF1, CLK3
Column: jhd-11-jhd220538-s002.xlsx-Cluster_3-Unnamed_124
Caption: the functional consequence of the interaction. This Htt protein interaction data is compiled in **Supplementary Table 1**  Supplementary Table 1  Click here for additional data file

Genes (46): PCBP1, HNRNPAB, RBM14, IPO7, RBM8A, UBL5, SRSF1, SF3B4, CWC22, PRNP, POLR2H, HNRNPK, CWC15, FUBP1, SRSF2, S100A1, TXNL4A, HNRNPA1, SUMO2, PRPF40A, ILF2, MAGOH, SRRM2, EWSR1, HYPK, LSM10, DHX9, SNRPD1, METTL3, SRPK2, RBMX, NAA15, PPIH, PRPF4, GTF2F2, HSPA1A, SNRPE, DNAJB2, TXNL4B, LUC7L2, IPO4, ALYREF, ARGLU1, HSPA1B, PRKRA, SYNCRIP
Column: jhd-11-jhd220538-s002.xlsx-Cluster_3-Unnamed_125
Caption: the functional consequence of the interaction. This Htt protein interaction data is compiled in **Supplementary Table 1**  Supplementary Table 1  Click here for additional data file

Genes (43): SNRPG, RPS19BP1, SRSF1, FUBP1, DNAJC1, SNRPE, MAGOH, IPO4, RBM14, CELF1, NPM1, CHTOP, RBM8A, TPP2, HSPA12A, METTL3, HNRNPK, PPIL1, SART1, HSPA1B, HNRNPAB, NONO, DNAJB2, STIP1, SOWAHC, IPO7, SYNCRIP, SF3A3, SRRM2, GEMIN7, DHX9, ILF2, HSPB8, SF3B5, TXNL4A, HSPA1A, HNRNPA1, CCNL1, HYPK, SUMO2, SATB1, PPIH, CWC22
Column: jhd-11-jhd220538-s002.xlsx-Cluster_3-Unnamed_126
Caption: the functional consequence of the interaction. This Htt protein interaction data is compiled in **Supplementary Table 1**  Supplementary Table 1  Click here for additional data file

Genes (44): EWSR1, HNRNPA1, CWC15, DHX9, PRPF4, RBM8A, RBMX, UBL5, SRSF2, LUC7L2, DNAJB2, ALYREF, MBNL1, DNAJC1, SNRPG, HNRNPAB, PCBP1, HNRNPA3, NUDT21, GEMIN7, RBM14, HNRNPK, HSPA1A, SRPK2, TAF15, HSPA1L, HSPA12A, SSB, FUBP1, POLR2A, POLR2H, SF3B4, IPO7, GTF2F2, STIP1, SART1, SATB1, CCNL1, SRSF1, HSPA1B, IPO9, METTL3, CWC22, HNRNPA0
Column: jhd-11-jhd220538-s002.xlsx-Cluster_3-Unnamed_127
Caption: the functional consequence of the interaction. This Htt protein interaction data is compiled in **Supplementary Table 1**  Supplementary Table 1  Click here for additional data file

Genes (41): SRSF1, HNRNPA0, DHX9, DNAJC1, NAA15, CWC22, MAGOH, SF3A3, LSM10, NPM1, RPS19BP1, NUDT21, HSPB8, NONO, PRPF4, RBM14, SF3B5, SNRPF, LUC7L2, HSPA1A, EWSR1, SNRPD1, STRBP, SF3B4, HNRNPDL, CCNL1, CELF1, SYNCRIP, DNAJB2, HSPA12A, POLR2H, RBM8A, UBL5, IPO7, PPIL1, PPID, HNRNPH1, IPO4, HSPA1B, ILF2, SOWAHC
Column: jhd-11-jhd220538-s002.xlsx-Cluster_3-Unnamed_128
Caption: the functional consequence of the interaction. This Htt protein interaction data is compiled in **Supplementary Table 1**  Supplementary Table 1  Click here for additional data file

Paper: PMC9484122 (part 4 of 6)
